Source: Rummagene, which extracts columns of genes from supplementary tables. Genes are given as human symbols even where the study used another organism, and not in the table's order.

Genes (10): ZEB1 MDM4 VCL SRC MMP9 CDH1 CTNND1 PMS2 MDM2 TWIST1
Column: microorganisms-09-00126.nxml--Gene_Name
Caption: < 0.05, although after multiple gene Benjamin correction none of them retained significant value (**Table 8**)  Fold change mRNA gene expression associated with PGII and miRNA gene related polymorphismsMDM2SRCRXRbCDH1CTNND1VCLPMS2TIPE3 or TNFAIP8L3ZEB1MDM4RARgTWIST1MMP9

Paper: PMC7827830
